Paper: PMC11334370
Source: Rummagene, which extracts columns of genes from supplementary tables. Genes are given as human symbols even where the study used another organism, and not in the table's order.

Column: 12974_2024_3202_MOESM1_ESM.docx-0-Target_cDNA
Genes (12): GPR18 CCL2 GFAP NOS2 GPR55 CSF1R CNR1 PECAM1 SLC1A3 MT-CO2 CNR2 IL6
